Paper: PMC10637854
Source: Rummagene, which extracts columns of genes from supplementary tables. Genes are given as human symbols even where the study used another organism, and not in the table's order.

Column: Data_Sheet_2.xls-Supplementary_Table_2-Supplementary_Table_2_Pearson_correlation_and_corresponding_p-values_of_correlations
Caption: pT ≤ 1e−5. We also computed additional PRSs using pT ≤ 5e−8, 0.1, 0.5 (**Supplementary Table 1**)  Click here for additional data file
Genes (31): EFCAB11 GSTA5 SCAND3 PCMTD2 ITGB4 GLYATL1 PTPN5 CLCC1 STYXL1 SYNJ1 ADAMTS19 NUFIP2 SCN3A CD46 ATF6 CEP250 WDR89 SPOCK3 SCOC SIK3 ING5 NPLOC4 VAT1L SEMA3C LRRTM4 STAC SMCO2 USP33 DTYMK PHF20 PRKDC
